Paper: PMC7430882
Source: Rummagene, which extracts columns of genes from supplementary tables. Genes are given as human symbols even where the study used another organism, and not in the table's order.

Column: 12864_2020_Article_6966.nxml--Gene
Caption: and GATM were not significant eQTLs in the CAP LCLs from our study (Table **4**)  eQTL, statin eQTL, and average eQTL relationships of deQTL associationsTBC1D4MDGA1CHI3L2OAS1GATMASNSD1GLULTDRD12PPIP5K2OAS3SERPINB1ANKDD1ADTD1CYFIP2GSDME
Genes (15): GLUL, OAS3, ASNSD1, OAS1, GSDME, GATM, PPIP5K2, ANKDD1A, DTD1, MDGA1, TBC1D4, CYFIP2, CHI3L2, TDRD12, SERPINB1

Column: 12864_2020_6966_MOESM10_ESM.xlsx-Table_S10-Unnamed_1
Caption: to be eQTL variants in at least one cell or tissue type (Additional File **10**)  Additional file 10: Table S10. eQTL relationships in public datasets of our deQTL associations
Genes (48): CEP89, ANKDD1A, SEC23B, SERPINB6, MDGA1, TDRD12, GLUL, CHIA, MYLK4, DENND2D, SERPINB1, NIPAL4, ZNF609, DUOX1, OAS3, ORMDL1, NQO2, PLEKHO2, DTD1, TRIP4, PDCD5, WRNIP1, POLR3F, ADAM19, TBC1D4, SERPINB9, AFG2B, SLC28A2, GATM, PAM, GIN1, DUOX2, PMS1, SMIM26, ASNSD1, HIBCH, SLC30A4, PPIP5K2, CYFIP2, PIF1, CHI3L2, OAS1, OAS2, SPG21, NUDT19, RBBP9, TEDDM1, GSDME
